Paper: PMC12816145
Source: Rummagene, which extracts columns of genes from supplementary tables. Genes are given as human symbols even where the study used another organism, and not in the table's order.

Column: 13402_2025_1160_MOESM1_ESM.pdf-12-F
Genes (17): EIF3L, NME1-NME2, RPL13A, RPL14, RPL17, RPL18, RPL29, RPL36, RPL37, RPL39, RPL5, RPL7A, RPS15, RPS2, RPS3, RPS6, RPS7

Column: 13402_2025_1160_MOESM1_ESM.pdf-12-Unnamed_1
Genes (9): EEF1B2, RPL23A, RPL3, RPL32, RPL9, RPLP0, RPS11, RPS14, RPS5

Column: 13402_2025_1160_MOESM1_ESM.pdf-12-Unnamed_2
Genes (8): HNRNPA1, RPL38, RPL6, RPS16, RPS29, RPS3A, RPS4X, RPS9

Column: 13402_2025_1160_MOESM1_ESM.pdf-12-Unnamed_3
Genes (8): EIF4A1, RPL13, RPL18A, RPL35, RPL7, RPS13, RPS23, RPS25
